Gene lists read by software from the paper's tables and supplementary files (Rummagene). Names were converted to human gene symbols, whatever the organism studied; row order is not kept.

Genes (8): GAPDH, MBD4, MUTYH, NEIL1, OGG1, SMUG1, TDG, UNG
Column: cmar-11-8391.nxml--Gene
Caption: (Table 3), treatment strategy (Table 4), gender (Table 5) and different gastric cancer degree (**Table 6**)  Correlation of base excision repair (BER) system genes expression with overall survival (OS) in gastric cancer patients with differentiation degreeUNGSMUG1MBD4TDGOGG1MUTYHNEIL1

Genes (7): MBD4, MUTYH, NEIL1, OGG1, SMUG1, TDG, UNG
Column: cmar-11-8391.nxml--BER_system; cmar-11-8391.nxml--BER

Paper: PMC6750847
